Paper: PMC10575996
Source: Rummagene, which extracts columns of genes from supplementary tables. Genes are given as human symbols even where the study used another organism, and not in the table's order.

Column: 41467_2023_42257_MOESM4_ESM.xlsx-Sheet1-Gene_names
Caption: raw files obtained were searched against the Swiss-Prot human protein sequence database (updated on 0**1**)  Supplementary Data 1
Genes (30): SIPA1L1 DNAH17 SNAI1 GINS1 SART1 STX6 ZBBX CCDC7 JPH3 TAOK3 ACTG1 HSP90AA1 INVS PHF19 RIPPLY3 ACOXL CABP2 ZSCAN23 NCOR1 BEST4 TAMALIN ZNF560 RCVRN HNRNPH2 NHSL1 COL9A2 BLOC1S2 CCDC38 DSTYK LZTFL1
